Paper: PMC5071887 (part 12 of 12)
Gene lists read by software from the paper's tables and supplementary files (Rummagene). Names were converted to human gene symbols, whatever the organism studied; row order is not kept.

Column: srep35270-s5.xls-urinary_tract_0_2_hESC-Gene
Caption: Supplementary Table 1-4
Genes (1661): PAFAH1B2 MIDN ZBTB20 INVS MYO19 RMI1 MOGAT2 ATXN2 ZYG11A PCNT RPL5 ZNF174 SORT1 CTTNBP2NL PMVK PALM2AKAP2 PIWIL4 MON1B ILK VHL TNF DCAKD ZDHHC23 SH3GL2 PPCDC OR10R2 ISLR ODC1 ABCA4 PRKCZ CD1B TMEM39A DCAF1 TOE1 SFI1 SAFB2 ZNF823 ACER2 DNALI1 SNRNP27 ANP32E RWDD4 CAPZA1 SEBOX WTIP CELSR3 ADAP2 MUC5B FAF1 ZNF597 SUSD1 NDUFB10 APOC3 IGSF3 SUPT7L UBFD1 AGBL2 DNMT3B TMEM80 TTLL9 FBLIM1 CAPZB TNFSF9 FA2H HTR6 LMOD1 APLF DCTN3 KISS1 FOXF1 EYA3 SMPDL3B CDK2AP2 C1QTNF7 ACSM5 SPAG16 KCTD13 SPRR1A PRKACG GALNT5 TRAPPC3 GARRE1 HDAC1 RALGPS2 FES THRAP3 TNNT2 CLPP PODXL2 PLIN3 ADCY10 SCN2A DHCR24 HPCAL1 PDPK1 DNAJA3 UROD AKIRIN1 SEC14L5 LCE3C WDR64 APH1A RAD54L SLC44A3 IRF7 RPL13 PMM1 OR10Z1 TRPM8 ZNF440 DZIP3 LAD1 ZNF705A ARHGEF10L TMEM183A MTA2 SPC24 B4GALT2 GSTM3 IFI16 ZFAND5 CAMKV EEF1G FCRLA CD1E RORC OR5D13 CRISP3 GALE TRABD MIA TTC13 UBXN11 TMEM69 GNAT2 HNRNPUL2 CCDC51 APBA1 ZNF846 ALS2CL LDLRAD1 TAF8 FADS2 PLA2G15 SPATA2L TNNT3 SLC25A3 EPS15 PEX19 RNF19B DDX20 HES4 UBE4B VPS13A PDE4A HAO2 ENTREP3 ENPP5 TMEM201 FOXD4L5 PRR14L WDR73 ZNF782 SPEN MOB2 SGSM3 CEP20 EIF2B4 SEPTIN3 DHX16 SLC40A1 TSSK6 FANCF CA14 SF3A3 CSDE1 AMPD2 TINAGL1 TNFRSF25 SLFN13 FBXO36 KIF2C DYNLT4 TUT4 SS18L2 GPR25 MUC13 MRPL17 ELK3 TAS2R46 MYOM3 RAB5C ZNF678 NUDT8 P2RX4 PYHIN1 HPCA ZCWPW2 EXOC6B PLCD1 RAPGEFL1 SLAMF6 OAZ3 ZNF200 MORC1 FAM76A ABHD10 PEX5 PLEKHA6 HHATL CNR2 AP1M2 GLIPR1L2 EFCAB7 ZNF385B OXCT2 PLEKHM2 TPP1 OR52E8 FCGR2A NKAPL CKS1B AIM2 ZMYND12 ASPN PTGS2 TTF2 EML3 TARDBP CELA2A OR4C3 FCGR1A FBXL2 PREB TAF13 TRIM45 RBM8A DMBX1 DNAJA1 CRYBA1 MAGOH RAP1A PDHB ATXN7L2 NXNL1 TRIT1 ABCC10 TAFA3 UBE2A ACP1 RNF183 EFNA3 ARIH1 INS-IGF2 SLC35A5 HESX1 ALDH2 PHIP SPINDOC TRIM17 TRAPPC2L EIF3K TMPRSS4 ATP5MC2 CA5A CALCRL B4GALT1 ZNF76 NME9 GOLPH3L CCNL2 CEP350 CHI3L1 ZBTB9 POU3F1 MUC5AC GGNBP2 TDRD10 PSRC1 ACTL7A BTN3A1 PARN NAA35 ACTMAP LCE1D WDR47 SYDE2 COQ8B COL5A2 NECAP2 PPFIA4 XPA EIF4E3 PRKAA2 QSER1 PAK4 ADM2 C16orf86 ALCAM KRTAP10-1 SDSL RBM15 RBP7 PSEN2 PPARD NHLH2 ATF4 AMIGO1 CCDC13 SYF2 KLHL20 PNPLA3 KPNA6 MAP4K1 GATAD2B DNAAF4 ACAT1 NIPSNAP3A SLC19A2 KCNQ1 SLC1A1 PLEKHN1 DAPK1 FAHD2B LIN28A ITGA4 COX5B KHDC1L ZNF844 MMP28 CNTLN YJEFN3 MYD88 CNTN5 PHTF1 ATP6V1A PLEKHA3 LEFTY2 SGO1 FGR PTPN7 TAS2R43 FAM110C TMEM182 ADAMTS10 CALML6 PROX1 ITGB3BP ZNF484 FAM3D MYEOV TAF15 AQP12A PAFAH2 PTAFR STARD10 ESPN DENND2B NFKBID BMP8A FZD7 H2BC21 MAST2 ARHGAP33 ANKRD54 COG4 TNPO2 FBXO27 TM2D3 PARS2 CDKN2D MGLL NSUN3 PLA2G4A KDM1A ELL PIGM ZNF436 NPPB CFAP141 SBSN APOBEC3F YIF1B RNF148 KRTAP3-1 SOCS1 DCLRE1B GORASP1 TP53 DAXX CCL21 KIAA0930 KIFC1 PTPDC1 ZNF618 TPRG1L HCST ZNF563 ITGA10 IL24 BTG2 SSBP3 NDUFB4 COL8A2 RBM6 COPA ALDH3B2 SPSB3 OR7D2 LYSMD2 KIAA1614 RAMAC UGCG AQP7 PATZ1 LSP1 UBB SFPQ NAGLU FOLR3 SYT9 SULT1A1 ZNF793 GRIA4 HSPBAP1 CACNG3 MORN3 ATAD3A XIRP2 GSTM2 FBXO48 CYB5R1 INKA2 MRPS15 GLT8D1 DIRAS1 PIGW STX12 C9orf85 USF2 ATP5PB KRTAP9-8 KCNV2 ARGFX PEX14 ZFP37 TBX3 MAGI1 ZNF569 OR8K5 TOR3A PUM3 EFNA1 OVGP1 GHDC FOXJ3 GAL3ST2 SLC38A3 OR7E24 RPRD1B GABRD KRI1 ZNF483 PPP1R15B AP2A2 ARHGAP8 LZIC MRTO4 FBXO28 MAP1S LPGAT1 TRPM6 C16orf89 CLEC16A CHRNA3 GPR157 JUP PSAT1 MMEL1 RNF7 MUC1 UCK2 KPRP LMCD1 IFT57 ZNF169 SLC39A1 NDUFA13 GPR39 ZMYND19 UQCRC1 ACAD11 MEA1 ZNF431 GFI1 CTH UPK3A FZD9 THRSP TMCO2 LMO2 TNFRSF13C ROPN1 HEATR1 EMSY BARX1 PINK1 TMEM89 PDE8A PTDSS2 SSX5 ATP1A1 TCEA3 TMEM202 HENMT1 RLF LHFPL4 METTL15 KRT24 EXD3 SERTAD1 UHRF1 PADI3 MRPL44 ISG20 C1orf162 GKAP1 ALDH1L1 CORO1B RER1 VANGL2 INAVA TIMP3 HABP4 AMDHD2 ERRFI1 PRPF19 STX6 RCAN3 CADM1 OR13J1 KRTAP4-5 FAAP24 FH FBLN7 MGAT4C RPS8 PIK3R2 MAN1A2 EDN2 SLC25A17 KCNN3 SLFNL1 OR51B6 SLC1A7 NIP7 OR9G4 ATG3 CDCA8 MYH2 AURKAIP1 ZNF430 OGFRL1 DEFB108B POGZ RBM45 AGPAT3 CHTOP FAM78B RBMS3 CD200R1L SELENOF IL6R TMCO4 SV2A MYO18A SPON1 HMGB4 AP4B1 PEX11B CCDC66 SLC16A1 ADAMTS4 HLA-DQA2 PKN2 PLIN4 TNFRSF9 RNF114 MACF1 SRM HTR1E TTC12 TMEM88 RBM14 DDX52 SELENOV CDC25A FANCG LGALS9 SRCIN1 PAQR7 TBC1D26 FAM167B L3MBTL2 COL6A1 NPHP4 NLE1 TIPE2 TEX9 ACMSD CUX2 TUT7 RNF40 ERMAP MLYCD GADD45G TMOD4 PPAN H2BC26 RSAD2 CRISPLD2 DFFA DYRK3 DNAL4 OSTF1 EIF1B DMKN ITPKC MLLT1 KLHL12 ACAD9 HEYL INPP5B SNRPG PSD FAM120A C11orf65 CNTFR PABIR1 PXDN FAM156B ARHGEF19 NUP133 SYNC HHIPL2 AMPD1 CAP1 H2BC18 TUFM HNRNPM GNL2 PRR18 CALM1 ONECUT3 PCP2 ANK1 FDPS PNPLA7 NEK11 OXSR1 PKP1 HRCT1 EXTL1 PRKN PLD3 TRIM46 TRIM67 PBXIP1 BEX4 PRDX1 POLR2I HIPK1 CDK5 OR52N2 ZBTB8A KDELR3 PRMT3 CILP2 PGLYRP4 LIMS3 KHDRBS1 LCE1C ZDHHC21 EBI3 SNTA1 PAQR8 CYP19A1 SYN2 SH3GLB1 CPNE9 GSTM5 IQCN OR51Q1 CTNNBIP1 NHSL3 CRELD1 LEMD2 C1QB BAG1 EIF1 ANP32B GBE1 SLC25A41 SHF ECSIT GPR61 HRAS ELF3 BMP8B C1orf94 FMOD ABHD6 USP45 FOXC2 HLA-A CCNI DNAJC16 TF TXLNA FHL3 CSMD3 ALDH8A1 RPS13 VPS52 AQP11 UAP1L1 TESMIN TENT5C THBS3 ASB17 SIK3 C11orf24 TUFT1 NFIL3 DCHS1 GOLGA6C POU2AF2 NCKIPSD KANK4 GGN MXRA8 PDCD1LG2 CGN EPB41L4B C3orf18 DAPK3 GRAMD1A CCL3 MTMR11 SBF1 GOLGA6D RAB13 CHL1 CLCC1 CDC37L1 ITPRIP OR5T2 ERP44 KRTAP5-10 ZNF208 PABPC4 CASQ2 EPB41 PPM1J ZNF697 NUP98 ATM ZDHHC24 GFPT1 RHOBTB3 PPP1R8 ZNF439 LRFN4 ORC1 ALDH1L2 WDR48 MATN1 SESN2 SLC34A3 ZNF100 TESK2 TP53BP2 RAN CAPN12 ATP8B2 PRSS38 RFT1 FSTL1 SUN2 CCDC60 BCAS2 DAP3 LGR6 SLC20A1 KRT16 ZNF708 PHF13 LIX1L FSD1 GCNT1 TAGLN3 ALPL IL33R RRM2 PBX4 ECE1 ZNF48 IL1B INSYN1 PPRC1 KHDC1 STK17B ZNF101 MTOR HCN3 OSBPL9 RPS6KA1 NBPF3 CYB5R5 CASZ1 SLC7A6 SCGB2A1 HSD11B1L BCAR1 SESTD1 LDLRAP1 ASH1L LTF PPIE EXOG ATP6V1B1 PRPF38A SLC36A4 GSDMB PPP1CA TBC1D8 PSMA1 SPATA6 TBC1D2 GSG1L PKLR TAB1 PTGES3L-AARSD1 CHRNB2 COL20A1 TBKBP1 KDM5B TYW1 ARFGAP2 LRIG2 NBPF10 RNF207 ARHGAP42 KCNK6 LINGO4 STX17 SCUBE3 FANCD2 UBE2V1 SRL HAUS5 KTI12 TMEM125 TXNIP KRTAP4-2 CDCP2 ATP1B2 RNF149 PHF21A C16orf46 NPR1 IGF2 NSL1 TMPRSS13 ATP13A2 TAP1 ANGPTL3 BRICD5 GPR52 KCNN1 ZNF799 SCRN2 SLC16A14 CIMAP2 CUL9 GLYATL2 INS GLDC ANKAR FHL2 TPX2 AKR7L SYK MAD2L1BP ARID1A H2BW2 MTF2 HMGCS2 ZNF747 FBN3 KRTAP1-5 SERINC2 JMJD4 RNF20 NFE2L2 LRRC25 C1orf35 BUD31 TAF5L WDR12 SVBP CIMAP1B FAM219A LDAH SNRNP40 SPATA9 AGTPBP1 PTGER3 SLA2 ODAD4 TNP2 ARHGAP31 PCBP3 TSSK3 ZNF598 KHSRP SYT8 SLC22A14 ACER1 LYPLA2 SLC35E2B PLXDC1 TMEM97 MARCHF2 RAB5A ITIH1 CST9L TPH1 MED1 SSU72 SLC5A6 IVL CFHR5 LINGO1 PSMB4 PLIN5 SPRR4 NUDT17 PHF1 DNAAF10 ALOX15 DCTN5 LRIF1 HCFC1R1 OR8K1 GPSM2 PDHX HCRTR1 DCST2 GGH FUT7 NOB1 SLC6A9 DPY19L3 TSPAN1 RFPL3 ATXN2L CELA3A ATG4C DHCR7 PTP4A2 KRTAP5-6 FAR1 DCST1 HSPA6 PIPOX SZT2 MIB2 FAM120AOS MMP7 PODN U2AF1L4 FPGT EP300 STRIP1 TMEM59 TOP6BL ANGPTL8 FSTL3 S100A6 MPL CCL25 CNN1 ELAVL2 DLGAP3 H2AC20 SCYL3 LCK LHX8 ACOT11 SH2D4B NASP LRRC42 SUMF1 ADIPOR1 ECHDC2 OR10A4 PHF21B SLC19A3 SAXO1 ELOVL5 TMEM63A CYP2A7 PER3 PRR5-ARHGAP8 ADORA3 SSH3 ZNF443 ZC3H7B RING1 RGP1 S1PR3 CREB3 MAB21L3 RPS28 FBXO44 PIP5K1A CLSPN LUZP1 GRB7 NNMT NCAN RARA MNS1 GALNS RIMKLA SULT1A2 KRTAP4-1 MANEAL ELP3 MMP13 KRTAP4-3 CDA IGFLR1 GMCL1 NR1I3 ZNF253 SIKE1 COX7A1 TUBG2 LCE3A RPS6KC1 TAP2 CHPF2 ZFAND6 MOB3C TTC21A RYR2 ZNF433 SLC25A33 HLA-DOB TTLL10 MYO9A ZNF559 PRELP NOL9 TTLL12 LSM10 TEKT5 KCNA3 TTC21B IPPK SART3 HLA-DQA1 JARID2 PLIN2 ANKRD53 DNAI4 RRP8 DUOXA2 CLIC3 HSDL2 ADORA2B FUT3 GRIP2 ARRDC1 MELK CAMTA1 TBX6 GDA TRIM11 ZNF492 HAP1 SMIM29 CIMIP2A OR10X1 MBD3L3 GALR3 EGR4 PI4KB DEF6 TAF10 ZNF710 RNASEH1 OR4X1 RAB3B MAN1C1 KRT35 RPS7 OR13C5 EPHA6 CSRP2 CAPN2 DPH2 G6PC1 TMEM200B KRTAP3-2 ZNF785 TSLIG1 OR13F1 LBR TRIM63 LAPTM5 MMD PTPRR ENO1 HES7 TRMO ZNF85 C1orf216 EFHD2 PEX6 USP37 OSGEPL1 PTCH2 KRTCAP2 SLAMF8 CCDC74A FCN3 IL36B SCMH1 XRCC6 H2AC21 HTATIP2 LRG1 LRRC28 ASCL4 TFB2M ARHGEF16 OTUD7B ZNF260 NMI ZNF513 PSMD4 SLC35B4 CERKL TOLLIP FBXO40 ZMPSTE24 WDR6 MTX1 HMOX2 NFKB2 NRDC MPZ SNAPC3 ZNF724 CDKN2A ABCB7 SATB1 EVI5 RPL32 ACOX2 TRNAU1AP NPR2 LYSMD1 FCGBP CCDC28B CCDC81 ALKBH1 FBXO42 DCAF6 C2orf69 HSD3B1 FKTN PAM16 PADI4 LUZP2 SLC35D1 WDR88 UBA2 OR5D14 SPN NADK ZFP36 SNAP47 ZNF688 NF1 PIAS3 PHGDH TMEM179B PTPN9 DPH3 MARCKSL1 IQCC EIF3L TCEA2 LRRIQ3 CLSTN1 KAT8 CCDC14 C1orf87 ARID3C IL37 ORC4 CCL14 WNT3A CD160 EMILIN1 ELOA SAMD7 CLK2 TCAP DHX58 FBXL22 ALDH4A1 KCNC4 CHML VTCN1 TBCB HSD17B3 HLA-DRB5 ALDOB POLR3C FOXD2 VTN RPTN NEK2 NRARP ZBTB32 SHE RBM5 OR52E4 SAA4 ZNF254 ZNF556 ZMYM4 PRPF4 BCAR3 PRDM16 C3orf38 GDPD3 DHDDS ZNF653 TNFRSF8 IER5 CD200R1 CDK11A BEND6 CDV3 TSPAN16 RPS16 PYM1 SMAP1 CSTF3 BHLHE40 ACOT7 CELF5 RNF208 APCS OR52D1 CNIH3 INPP1 CADM3 PRSS53 ZNF93 RBBP4 RAF1 OR5T3 TRIM34 CLEC4G CELA2B GTF3C2 UBXN8 CLIC4 ENTPD8 CD84 MFSD2A ALLC REXO1 APOA2 KIF12 EPS8L3 LRRC8C KRT33A OR6N1 HEMGN GLP2R TEKT2 SNAPC2 SPAG8 ACADS BEST4 NSMF CGNL1 MYNN ZMYM6 EPHX1 TNNI1 JAML SLC15A2 MLANA TTLL1 ABL2 PRC1 GRAMD1C SLC50A1 FFAR2 FCHO1 GMEB1 PPP3R2 RFFL GABARAP DGKA CRBN NDUFS8 DMC1 EIF4G3 HNRNPR MAN2A2 FLAD1 PDCD5 UTS2 OR8H2 CD101 CMPK1 TMEM18 ATP6V0B CREBBP ERI3 TJP3 GSTM4 MASP2 EEIG2 RAD23B SH2B1 CST4 SH3BP2 ACAP3 PUM1 ALG2 ICMT BLMH TREM2 CCNE1 TIMM17A IQCE TRIM16 EGLN1 TIE1 ZNF286A COG7 S100A11 CDC37 RGS19 GLIS2 NSRP1 PLEKHG5 RRP36 TMEM234 USP39 BEST1 ENTREP1 STIM1 DNAH14 GNAT1 MAP7D1 AKR1A1 RNF214 FAM156A NR1D1 MUC17 BTF3L4 RIPK1 RPL11 HTR2B RAB11A PLOD1 RNF115 GAP43 ETV2 ZNF165 DRD2 ATP1B1 SLC24A2 MCM3 P2RX7 RGS2 HIPK4 FUT5 RCC2 ATP4A STIL LTAP1 BIRC2 MED29 MCAT POGLUT1 ZKSCAN4 NXNL2 ZNF589 CR1L GIPC3 RAB42 TCEANC2 PDAP1 DPEP3 SPDEF TAS2R42 FOXL2 IGFN1 TGFB1I1 SCNN1D SPRR2F MUC6 LRRC3B LSR RNPS1 SLC2A1 GRHL3 RIN2 GORAB CAPN11 RPSA LRRC55 POLR1B EAF2 OLFML3 TRIP10 LYPD6 UBA52 PLCXD2 HAPLN4 ADORA1 H2AC15 PRG4 MEX3B SAFB MKNK1 CRYBG2 SLC22A15 PTGDS OR56A3 PIP4P2 MRPS5 WDTC1 MLIP ZWILCH IZUMO4 LDLRAD2 IL17F TARS3 RCOR3 LYST IRF2BP2 ZNF420 SRRM1 ANGPTL7 SLC30A2 CRYZ ZNF687 ILF2 RORB PRAM1 KLC2 GDAP2 IFT38 CELSR2 DENND2D NEB EIF3I IL10RA C2orf42 CD86 F13B SNX22 DDX49 CSKMT RPN1 HGD NTAN1 OR52A1 NBPF15 AKR1C1 MIIP GPATCH1 SH2D5 ZNF684 NANS S100PBP CCR10 KIF24 FOXE1 E2F2 FNBP1L GET3 CCDC90B DIO1 RRAGA HP1BP3 CHDH ZNF345 JUND CLCNKA KCNH1 GNB1 FOLR2 ARMC6 VWA3A PTCH1 KRT19 SLC17A6 KCNAB2 TAS1R2 SPTA1 CC2D1B IPO13 IL17REL IARS1 OLFML1 AMIGO3 SLC22A13 TAF12 TTLL3 H3-3A POLH ABCD1 SMAD3 LGALS7 HHLA2 IL18RAP YTHDF2 GOLT1A DCAF12 CDC20 LCAT SSBP4 TMTC3 PDCL3 OR7D4 CD58 APOBEC4 TM2D1 CYB561D2 EMX1 OR2B6 MTHFS OTUD3 EPRS1 PLCB3 DEDD TPRKB KRTAP9-1 OR5L2 CISH OR4F15 PHRF1 CYP4B1 ANKRD20A1 C6orf62 MAPKAPK3 ALG6 CENPQ LRP8 S100A5 DCDC2B PADI1 DRAM2 CAMK1G GBA2 SH3YL1 RBPMS2 LCE2B SERTAD3 LSM14A MYT1L CNTF SPATA21 ACSM3 TRIM33 SETMAR BARHL2 WBP2NL NSUN5 OSBPL6 AGAP1 TFAP2E SYNRG CRNN OGFOD2 KIF1B LACTB ZNF311 RCC1 C1orf54 IFT25 CHIT1 KLHL25 ZNF658 GPN2 TMEM237 OR4C15 GSTA1 DPPA2 ADAM12 CCNC CCDC24 SCN1B VPS13D RINL AGTRAP PTH H2AC12 SFN UQCRH CSRP1 EID2 TTC22 STAT5A CWF19L1 AJAP1 CTPS1 TCF21 TEDDM1 BIK SYCN CDK20 KPNA1 RAP1GAP ITPRID2 NUDT19 CEP104 POLR1C CR1 SCARF1 PTPRN CCR2 SHC3 TESC SLC9A4 SUSD5 DLL3 ANXA4 RFX5 PIM3 AKR1B15 OR5D18 EBNA1BP2 PLEKHO1 CACNA1S ACBD4
